Source: Rummagene, which extracts columns of genes from supplementary tables. Genes are given as human symbols even where the study used another organism, and not in the table's order.

Genes (8): CDCA2, ABT1, IER3, SPATA16, PNPLA1, TRIM45, AP4B1, PRRC2A
Column: 11033_2025_Article_11230.nxml-Table_3-Gene

Paper: PMC12628485
